Source: Rummagene, which extracts columns of genes from supplementary tables. Genes are given as human symbols even where the study used another organism, and not in the table's order.

Genes (1889): CNOT1, KCNK2, ASB1, TOP2A, TOP3B, TENT5A, FARP1, BASP1, ID3, SLC15A3, PSMG1, TLN2, KCTD18, CRIM1, TMEM50B, PLCD3, SART3, ODF1, CPPED1, PRNP, TXK, PICALM, FGF18, VAMP2, OMG, AKIRIN2, SGIP1, COL8A1, TYRO3, PSG8, THAP2, ASAP1, ZFPM2, UBE2W, COA1, VAMP5, GLS, SPOCD1, PABPC1, TCF4, KIF20B, GATB, MEPCE, ZNF592, NUP62, SPHK2, ICA1L, DMAC1, CTLA4, SLC38A10, NEK10, TIGD1, GRK5, EEF1E1, ISG20, ATP1B1, CTSZ, PPARD, MTUS2, CHPF2, APTX, UGT8, SS18, MET, ZAR1, SPATS2L, CRTC3, NF1, YARS2, TENT4B, VCL, ELOVL1, TGIF1, HSPA4, OPN3, HMGB2, PPP2CB, SSPN, MAP3K20, TNRC6B, MACF1, ARHGAP27, IER5, PDGFRA, ZNF83, USP4, CUTC, ACSL3, GPR137, PFN2, PHTF2, SEPTIN7, GUSB, TTC8, SDCCAG8, ME3, LEPROTL1, MND1, SCHIP1, PROKR2, TEAD1, KCNIP3, FRMPD4, CFAP126, RPL15, ABCC2, BANP, DIP2A, AMFR, CTHRC1, XXYLT1, PRKCA, ROBO1, HS3ST3A1, IPO8, ZBTB43, UCP2, TBCA, PGRMC2, PAMR1, SLC38A2, AVPI1, PFN1, TTC23L, ING3, TRAM2, DUT, DCT, DEPDC7, LOXL2, CCDC80, SPRYD7, MED13L, CACNA2D4, LY75, BRI3, ESRP2, LUM, EFHC1, PDLIM7, FIG4, DPYSL2, KRT8, SYNCRIP, WDSUB1, MED12L, RUNX1, EPC2, CHMP6, BCL7B, COPRS, NTAQ1, VGLL4, PPP2CA, TGFB1I1, PIAS1, SLC28A1, IL20RB, HTRA4, CWF19L2, SATB2, GPR156, STARD13, MAP2, UBE2E1, TANC2, LRRC34, AEN, VASN, VANGL1, HDAC1, RPTOR, GREM1, CCIN, VPS13C, SHQ1, DPYD, LHFPL2, GPBP1, CAMK1G, CTBS, JADE2, PAQR6, FEZ2, CXXC5, PJA2, PSTPIP1, FBRS, KCTD1, RSBN1L, SH3PXD2A, MYH9, SERPINB11, NAA20, CDC27, DHX9, FGFRL1, PLK2, PEX14, ASAP2, SLC46A3, FOXP1, ABHD5, STARD5, LTA, WASF2, TEK, FBXO11, GBF1, YWHAZ, CFDP1, LNPK, CALHM3, STX5, GPBAR1, SLC25A28, TMEM217, FBXO46, PTHLH, PISD, IL34, JDP2, ARHGAP29, YWHAQ, FSD1L, RUNX2, TMEM216, MCFD2, NSUN6, PIK3C3, PLIN3, RAB12, KIF27, EYA4, RBL1, MIDEAS, PRR16, CSRP1, TP53BP2, ARHGAP22, ARHGAP18, DDR2, PALM2AKAP2, CEMIP, KLHL24, VAMP3, TM4SF1, LTBP4, NAV1, IL6, SKA2, ATG5, DNAAF10, C1orf116, ARHGAP35, CD276, BECN1, KIAA1586, ATP6V0A4, ITGB1, LAMB3, GADD45A, AKT3, RCAN1, AHCTF1, IREB2, RNF19A, SLC35A3, NKAIN1, NFIX, NRIP1, SLC7A1, EPG5, SAR1A, PRKAB2, MN1, ZNF839, PMS2, RAD54B, ACKR3, ZNF77, TMEM40, NRP1, KIF18A, DOCK5, SMUG1, MBLAC2, SMG7, SLC36A4, GPR45, TMEM92, PRP4K, STAT2, LEO1, SOWAHB, NEIL3, CCT5, CAV2, PSAT1, COPS5, CDC6, COL6A1, ATF2, SQOR, COL6A2, GLG1, MSH6, ALS2CL, NIF3L1, WDR6, FBXL7, SOX12, FOXL2, ASPM, AKAP6, TGFBR1, PPP1R8, GSDMC, TXNDC9, QTGAL, ADAMTS3, OR4A47, IER5L, ARPC2, ZNF516, SPHKAP, RHOBTB1, TMEM45A, DUSP10, EID1, ESM1, ZNF85, PRKCE, ASTE1, STON2, NFATC4, BHLHE40, RGS4, RHOC, PRPS1, PLPP5, ADAMTS6, ABCA1, GLUL, ITGB6, ZNF273, TRIOBP, EVC2, PDCD6, H6PD, BBC3, SND1, UEVLD, AMIGO2, POU3F2, NKX2-4, PRRC2C, RTP3, DDR1, PLXND1, ADAM12, DAOA, GSK3B, GOLGA6A, VPS25, CD163L1, PCM1, KIRREL3, ENOX1, SESN1, BMPER, ABCD4, CYB5B, TMEM50A, DDX28, MTBP, ANKH, NUMB, TM4SF18, CAVIN1, ANKRD2, ABTB1, CCSER2, DCAF17, LCLAT1, LMNB1, NCKAP5, HDAC9, PDE1C, COA3, SH2B3, ACSM4, MBOAT2, CSNK1G3, PABPN1, RASA2, PSG5, PDZD8, RPL7L1, BCOR, PPIF, VPS8, TARBP1, RTP4, CRYZ, FER1L6, PDZRN3, ZDHHC1, NUBPL, C1orf185, ITGA3, CLDN23, TNFSF9, CCDC12, CYP46A1, EXOSC7, IL26, GBE1, KLF13, UBE2J2, FMN2, YTHDC2, MICOS10, LMNA, ZNF668, HECTD2, SCP2, PICK1, CRKL, MRPL21, CA12, ZNF469, RUMY1, SARAF, PLA2G12B, ELP2, RMI2, DNAJB6, PSEN1, FAM3D, DAAM1, PHLPP1, NSMCE4A, STPG4, ADAR, SULF1, ITPKB, GALNT15, DOCK2, FCHSD2, TASOR, TNFSF4, ATOSA, PSG11, NUP58, DLG1, G0S2, MMP8, ANKS1B, RNF144B, COL16A1, THRSP, FEM1C, GRAMD1C, MSS51, CHRNA1, TMEM44, SCFD2, ARHGAP12, HPCAL1, HK2, PIK3R1, MTFR1L, CDC42EP3, SH3BGRL3, CHD6, DAGLB, NCOA1, HACD2, RNF113B, POGLUT3, NONO, PTP4A1, LMTK2, PTPRB, EARS2, NSMAF, KRR1, CROCC, NUP153, C1QTNF7, RACGAP1, GARRE1, PBX3, COL4A1, RAD18, BMP7, STEAP2, TNFRSF19, LAMB2, ELK3, ITGAE, SNX29, ZBTB21, CALD1, EDEM3, SLC22A13, APOL6, ACVRL1, ABL1, NAB1, SNRPE, EN1, PGM2, PIK3R3, FBXW7, NBEA, UBTD1, UGCG, STAT5A, ZCCHC24, TFEB, GPR17, CDC123, UACA, COG8, ZFAND5, KANK1, PPP1R9A, DCAF13, GCNT1, SAMD12, NGF, ADCY9, MRPL40, RAP2A, HMHB1, TBX18, FAM222B, PTMA, SWAP70, FAM184A, PTK7, AREG, PHKB, PRKAG2, ZDHHC7, RNF216, FER, TSPYL5, PAPPA, MAPK13, SNRPF, PPFIBP1, SIPA1L1, BRAT1, NRG1, MASP1, ABL2, DCLK2, NALCN, PPP1R12A, AAGAB, CALHM6, HIC1, ABI3BP, KPTN, PGS1, OGFRL1, CUBN, ZNF438, BLTP3B, HYCC1, ZNF3, TRAK1, NFKBIA, SOCS3, CBR3, VWA5A, ZBTB20, ANKRD30B, TXNDC2, GALNT4, ID1, GTF2E1, SERPINB13, PODXL, SFT2D2, TIMP3, PRLR, MRPL52, STXBP3, MYNN, ENTPD7, RPL4, COQ8B, KLF4, HIF1A, ENPP2, TMEM126A, DNAJC2, DTYMK, CCDC146, ECPAS, DHX16, FNDC7, CDK5RAP3, FAAP20, STEAP1, SLTM, PLXNA2, HEPACAM2, GDAP2, CTPS1, RAD51B, MAP4K4, GPR135, EFR3B, FAM76B, NECTIN1, CYP1B1, SASH1, MMP2, ZP3, PBX2, RAB21, EVA1B, ZMIZ1, MYO1B, MED4, COX4I1, PCCA, CCDC77, C12orf76, SERPINA3, DCBLD1, PSMD6, OXTR, SREK1, TMEM14B, COL18A1, ZDHHC6, ARPC3, ARHGEF28, MAZ, OR4C46, SMAD7, CORO1C, ELF2, SMARCD1, SLC25A35, CDH4, SLC16A5, ENO1, HAND2, PXN, H2AJ, CLDN24, ADGRL2, MICU3, TMEM167B, PCNX4, MRTFA, STAM, EML4, RAPGEF6, FLNC, CLEC14A, ERGIC1, PSG4, KCNJ3, LYRM1, ARK2N, CHST15, IPCEF1, KLHL29, ATL3, TOX, CSPP1, HECTD1, MRPL53, BACH1, ANKRD55, TNRC18, OSTC, DDAH2, KIAA1755, FAM50B, ATG14, PRSS3, NAB2, DONSON, PIK3C2G, PYROXD1, ZNF654, HEG1, MOXD1, GNAI2, KIT, RTP1, TSG101, LLPH, SSBP3, UBASH3B, ANGPTL3, COL13A1, ETS2, TNFRSF6B, CSE1L, HRK, CWC27, BRIP1, FOXQ1, SLC7A7, NDFIP1, ARHGAP11A, TSPAN15, PLEKHA2, YAP1, TPCN1, MKX, ASXL1, NR2F2, DPF3, CLDN12, SMYD3, GLI2, LATS2, BCL2L1, JUN, ANKZF1, EIF2A, ISCU, NFKBIL1, ERCC4, DENND3, ARID1A, NLRP1, GTF3C5, MIER1, TBX15, USP24, TAF1L, MYO9B, BTBD9, NT5C2, CDKAL1, EMSY, EIF4E, AKAP13, EFCAB6, LIMD1, ALCAM, RAD23B, ANKRD28, CCN6, HHIPL2, PDGFC, SLC12A6, FBLN7, PPP1R2, ATP5PO, RGS3, CUEDC1, CRTAP, WWTR1, HS6ST1, RC3H1, SMCHD1, STMP1, TAF12, LRIG3, SEMA5A, ZMYND11, GIN1, PTPRQ, PYM1, CDK15, HDAC5, COX7A2L, JRKL, SIM1, NR6A1, AHSG, ACTA2, STPG2, ABCB8, DOK1, H1-0, EEIG1, SHC4, RABGAP1L, CFAP161, P2RY2, ELAC2, SLC4A4, C8orf58, MYO10, ARL11, MELK, FRA10AC1, CUL2, ZBTB18, HERPUD2, IPPK, TAF11, DSE, ASB7, RPL19, ETS1, NMT1, SYNJ2, AIG1, PLGRKT, EFNA5, TXN2, CHURC1-FNTB, IWS1, PLB1, AFAP1, COLEC12, PIK3C2A, COLEC10, KLF7, DIS3L2, UBE2V2, BCLAF1, AZI2, GDNF, FGF2, NRDC, RLF, MTERF1, RAP1B, IGF2BP3, ARHGEF37, RAB1A, ZBTB25, STAMBPL1, HSPG2, IFNE, NIPSNAP3A, SPECC1L, SNX33, LRRC37A3, CYP26B1, CAMK2B, ITGA2, CCNH, LRRN3, DENND5A, CYP26C1, S100A6, DRC4, KCNS2, WNT5A, HECW2, COL1A1, RPLP1, MYLK, GEN1, HSD3B7, HMOX1, SH3TC2, KCNS1, SPTLC2, PRELID3B, NUFIP1, TUBB6, ABHD2, NIPBL, TENM2, CCDC91, MDFIC, SLC60A2, UBE2V1, ZNF366, ANKMY2, CD248, MRPL11, ZFHX3, ATXN7L1, HMGA2, NEK6, TNIP1, ATP5F1C, G6PC3, TM9SF3, DLC1, MAFF, DEPP1, TMX3, SH3PXD2B, GFPT2, CRISPLD2, DSN1, BIN3, PPP2R2D, BCAR3, ITPKC, EZR, ZNF710, SPRED2, TLE4, MTMR11, DLGAP1, UBE2U, ECE1, SLC8A1, ERI2, SGCB, NAV2, MKLN1, ITGA5, GJD4, ADA, C12orf75, THAP6, LGALS1, TSFM, EAF1, PDE4B, NAV3, THY1, SMAD3, DNAJB12, PRPF18, LRRC8D, SOX9, SLC35F5, NAA50, RPL23A, LPCAT2, PTPN14, WSB2, ANXA1, KIF26B, WDR27, SENP1, ERCC2, UVRAG, CCT7, TGFBR2, CDYL, PACSIN2, KCTD4, PCBP3, CDC42EP1, KCNC4, ARHGAP21, HGH1, SEMA6D, CHN1, ADAMTS12, PDP1, DUSP12, OSER1, F13B, ATP2A2, CACNA1A, SMURF1, TNS4, DNAJC15, SLC25A46, MKRN1, EMP1, PPL, PIK3CB, KPNA1, MAP2K6, ZNF436, WBP11, RAD50, SNTG1, NLK, GCLM, TSC22D2, KITLG, CSGALNACT2, MTFR2, TXNL1, ARNT2, XPO1, CLINT1, HAS1, PTPN21, NEK4, NTNG1, NFU1, MAN2A1, ORMDL2, NTF3, SPIN4, TIPARP, LRRFIP1, HERPUD1, BTBD3, SCARB2, PRDM2, CD109, DSTYK, TOP1, NUP85, TRMT61A, SYNM, TET2, SLK, CCDC71, LPP, JARID2, WDHD1, MACIR, CEP20, PELP1, POLA2, DRAM1, ZFP36L1, KLHL42, SLC4A1AP, RIN2, LDB2, CAVIN3, FAT3, NPAS1, PDE7B, IRX3, OSR1, TUT7, PSG6, TACC2, HTR1B, MAB21L1, DCTN1, PHOSPHO2, H3C12, ATXN1, STRAP, ROR2, MME, EID3, DDX1, MTREX, KRTAP4-2, C1GALT1, SRP9, MYOM3, FBXL14, MGAT5, PTEN, ISLR, INHBA, AHI1, TMTC3, CD302, PTPN9, ITPR3, CNEP1R1, SLC38A6, PUM3, PTTG1, AHCYL2, DCK, SLC44A3, IRF1, PLRG1, TRIO, CDIN1, WWC1, PTGER4, INTS6, RERE, TMEM117, MYSM1, UTP23, TET3, KLHDC10, MTDH, ZNF669, TTC7A, NLN, HJV, SLA, XPO6, FAXC, CACNB3, SLC7A14, PKIB, NTSR1, SLC39A10, GREM2, RHOF, PHF20, ASH2L, TSPAN3, UCHL3, KLHL38, USP5, LIPC, COP1, EHF, ATOSB, LRRFIP2, METTL15, CDRT4, RAD54L, EXT1, WBP1L, IL17RA, MOSMO, RIF1, LMCD1, TCAF1, ARX, BUB1B, TSPYL4, SLC30A5, TBC1D5, YLPM1, SENP8, MREG, ZNF391, RNF19B, ADCYAP1, SUPT7L, NOP58, ACTBL2, CENPO, TWSG1, ATN1, SMNDC1, IGFL4, UBP1, RIN3, SIRT1, BZW1, CPLX4, ATP5F1A, ZNF502, CHRD, PGD, ESS2, NOP53, RASGRP3, NPEPPS, ABLIM3, TUSC1, CREB3L1, CENPN, NUAK1, MMP16, SNX19, DKK3, CRADD, NOTCH2, FBXL18, ADAMTS15, NUP160, NCOR1, H4C8, MGA, CARMIL1, ZNF790, ZNF354C, GLIS3, PIMREG, MRPL42, SHPRH, UBL3, RAPH1, SLC39A14, AK5, ACSM6, PUM2, RGS9, UBA5, NMBR, NR2C2AP, JTB, RIMS1, FAM169A, COL4A2, HGSNAT, ZNF284, H4C11, CALML3, ERRFI1, PARVA, MTPAP, BEND6, RAP1GDS1, ARID5B, QSOX1, GALK2, BDH1, FGGY, KCNA4, RASL11B, DGLUCY, TFAP2C, IBTK, DCAF11, MNT, CEBPZ, FOXL1, SAMD8, NCF2, GNAQ, VPS53, CPAP, DMAC2L, RPS23, SENP2, SPSB2, FSCN1, DDX10, ANKRD30A, NGDN, RPL26, MTHFS, AKAP12, DNAJB7, KIFBP, PSMG3, CTNNA1, TOP2B, ZNF827, PELO, LEPROT, CD44, STK35, CRLF3, GRAMD2B, SOCS6, ANK1, DDX47, TXNDC12, JUNB, BATF3, TRNT1, PIGN, PSD3, PLPP3, MAPKAP1, BCAT1, POLE4, HSPB8, PDE5A, ZNF217, DST, MICU1, RPS3A, CCL20, YIPF5, ZBTB35, TXNDC17, RBM5, MARCHF11, MXRA7, XYLT1, FST, PXDC1, TEP1, ST3GAL1, PDCD6IP, QKI, ADGRG6, ZNF800, CDC50B, TMEM209, SNRPN, RBM20, TMEM135, ABTB3, FANK1, CELSR1, TRIM8, DPH3, SHOC2, DPH5, RFX8, B3GAT3, CYB5R4, MED15, ZMAT1, CYP51A1, PHF3, ECI2, ZBTB45, RGS12, PTPRJ, JCAD, SLC22A16, SVIL, TMC7, PPP1R14B, RPS6KA2, MAPK8, PMVK, KATNB1, CCT8, LMOD2, ETV6, MEIS1, GNB1L, NR3C1, POMK, TDG, ROCK1, PDLIM5, ZSWIM6, KCTD16, TMEFF2, TOMM20, ADCK2, IRF2BPL, PTP4A2, KICS2, MYBBP1A, TNIK, F2RL1, NKX2-6, REEP5, SF3B4, THBS2, WNT2B, LRATD1, P4HTM, RCBTB2, PEX3, DROSHA, PABIR1, ABCG2, RTN4, LTBP2, ETV5, DUSP5, FOXD4L5, PLPP4, BCKDHB, KANSL1, SMAD6, TAB2, ARHGEF18, CALM2, STK17B, RPS27A, CMSS1, CCND1, EIF4H, PCDHGC5, SCG5, GCG, PLXNA1, MYOF, KCNMA1, NAPG, TEX10, SYNC, PREPL, COL6A3, NID1, HAUS6, ABCF2, DPYSL3, NF2, LYPD6, SLC1A2, TAF1B, GPR68, CDKN2D, EPAS1, RAPGEF2, FRMD4A, RBM3, ZFHX4, NAALADL2, SPIRE1, SHB, MAGOHB, SH3RF1, SLC2A3, FLNB, IFNGR1, PTK2, PTGR2, TDRD3, NR1H3, TMPRSS5, NR2C1, ID4, ARHGEF10L, TMEM178B, HIVEP1, CYSLTR2, NADK, ENOSF1, AGBL3, SLC23A1, DNMT1, KAT6A, HAS2, TXNL4B, NUP35, LSM1, SH2D4A, USP15, UBR2, TM4SF4, FAM177A1, ZZZ3, ZXDA, KIF5B, SMG6, OSMR, CABLES1, ORC4, R3HCC1, ACAD11, TMEM53, STK17A, GFPT1, KDM2B, RPL39, PPP1R12B, ZNF699, SCNN1A, ELL2, PPM1D, ZNF337, ZNF143, NGFR, DYNLT2, SEMA3C, PLLP, BIN1, FOXI1, TPM2, RND3, CD59, GSG1, KRTAP1-5, CREB1, RARS1, PKDCC, SEC24A, TRPC4, INSYN2B, SLC25A25, COMMD8, ACP6, MARCHF10, ASB13, DUS3L, FAR1, CCN2, SNX11, SSH1, CPEB4, CNST, MTX3, SMC3, PI4KB, SEC13, FCRLA, USP49, SEPTIN9, TBC1D1, SNU13, METRNL, S100G, PTDSS1, ADK, DRD2, DCLK1, NDUFV2, EEF1A1, FTO, SBF2, TMCO1, CUTA, PCIF1, GPR26, TMEM200B, SMOX, S100A10, CDC23, NDUFB4, SDCBP, LTBP1, HMGB1, KRTAP9-9, C11orf91, CPQ, MAPK6, CAV1, PDE6D, TK2, SKIC3, MAN1C1, CAPRIN1, DAB2, RPS6, RBM15, ENPEP, PRR5, EBF1, GALC, RUNX1T1, DENND2A, MSRB3, AP2M1, SBK3, MALT1, MTNR1A, GTPBP10, SACK1C, FBXO34, ZNF703, JAK2, KDM8, MTCL1, SMIM24, GPR108, TCF7L2, GSTO1, TARS2, SLC25A51, MOSPD2, TEX44, RALB, DDHD1, FOS, TMEM131, GET4, SLC35D4, SAMD9L, CHFR, GRIK2, ZNF789, RGMB, PITPNB, THAP10, HNRNPA0, PLAT, STK10, NFE2L1, RPL14, BCAR1, STAT1, CLMP, KDR, OGDH, RNF213, LRRC51, SERTAD2, VSIR, UBTD2, MLLT11, DHPS, KAZN, MECOM, GK5, SLIT2, HS1BP3, TEX35, BEST3, KCMF1, GALNT2, LACC1, TRIM38, NCKAP1, DDAH1, MLLT1, TXLNA, PPP4R1, TBL1X, WDR5B, PRCD, WDR26, IL7, FUBP1, LMBRD1, CHMP4A, PIGK, C6orf132, GPATCH8, PCDH1, PALLD, MISO1, SRSF3, CDKN2AIP, PHIP, CACNA1C, CDC42, RALY, IVNS1ABP, MRPL58, FZD6, LBR, NIPAL2, CLSTN1, PCDHGB7, FAM156B, LPAR1, KLC1, CLPX, ZNF425, ITGBL1, NUDT9, SP9, FLT1, C1D, LAMC2, PPP1R3G, SLC4A7, RPTN, RNF152, DXO, CASS4, ZNF787, QTMAN, BTBD19, ASPHD2, PLEKHG4, GSE1, FRMD8, RPUSD4, FOSB, IL15, ANTXR1, THSD1, ABCD3, MPHOSPH6, C16orf86, TRIM48, HYI, TOX2, NCOA6, ARSI, PTX3, DOCK10, EFCAB7, MTSS2, SLC6A6, SEPTIN2, ARID1B, FKTN, FKBP9, TAF2, HSPA2, PDE4DIP, LEPR, MPPE1, HIGD2A, TNPO3, GIPC2, MARCHF4, DEDD, BCL9L, FZR1, PSMD1, LRCH1, ARHGEF2, FYB1, ATP2B4, ANKRD46, RBMS3, STARD3NL, GRHL2, EBF3, CDC42EP4, CASP7, NOTCH4, CLN8, KLF10, UBALD1, TRAPPC13, HLA-DQB1, SNX24, RICTOR, ADPGK, PDGFRB, HOXC8, EFEMP1, CARHSP1, COL1A2, MRPL24, PCSK1, TNKS2, TRERF1, ANKRD12, MEDAG, LRMDA, TFCP2L1, PHLPP2, FTSJ1, UBR4, SH3BP4, CCDC34, PRSS12, TTC1, KLHDC1, SUPV3L1, CDK6, BIRC3, ZCCHC8, CLXN, TUBB, UAP1, MTMR2, LETM2, LEAP2, SUDS3, SP7, DYNC1I2, QNG1, MED23, CWC22, TFG, NSMCE2, ARL4C, ANXA11, LRRC8A, NREP, LOXL1, HNRNPLL, FERMT2, FAM3C, LRR1, FNDC3B, PRDM1, ICE1, TMEM232, SPG21, ZNF786, MUSK, RAI14, MRPL46, RPL10A, ZBED11, ZDHHC2, NANP, ZNF16, S100A11, RWDD4, COL5A1, FLOT1, TAX1BP1, HAAO, LYST, ADCY7, PTPA, EGFR, TBC1D2B, TMEM72, DYNC2H1, RPGRIP1L, CCDC85A, AP2A1, SNX18, CASC3, STAU2, MGLL, PADI2, CAVIN2, ZNF716, KHDRBS2, MCTP1, EBPL, C9orf50, TRAPPC10, INVS, NR1D1, KIF18B, RPL37A, KIFC3, SLC1A7, SSBP4, PPP2R1B, SCAMP2, SRF, IGFBP3, SLC38A4, AADACL3, CPM, CCDC152, CEP63, TBC1D2, PCMTD1, TMEM18, DGKI, NR5A1, MLPH, UBE2T, ITGB5, ABHD12B, TMOD3, TICAM2, ACP7, ADAMTSL1, UBAP2L, SEC24C, HGF, ADAMTS2, TRIM43, UHRF2, CAMSAP2, DHRS12, MICAL2, MYC, ITPRID2, RASGRP1, WAC, GRIN2A, ZC3HAV1L, USP25, TOR1AIP1, COL12A1, ZSWIM1, BNC2, DOCK4, NUDCD1, DISP1, TES, COA7, CLIP4, PTGES, CHSY1, YBX3, CIITA, FPR1, ATP23, HDGF, PPP6R1, POT1, FGFR1, BIRC6, FAM193B, SPRY2, GALNT10, APOA1, AMOTL2, DPP4, MPG, SPCS2, HCAR2, LARS1, OSBPL8, DDRGK1, SEMA3D, CBLL1, DHX33, RRAS2, EVA1A, PSG7, CAPZB, PEBP1, STK40, RPL22L1, INO80, PTBP2, ZSCAN23, HSPA5, CCBE1, SRGN, CPA5, RUSF1, PPP1R17, ADNP2, KCTD7, SFXN3, TPMT, HERC1, SIKE1, ETV4, WDR75, OR1D5, NDUFB7, GRN, SLAIN2, FBXO32, SPP2, MATN2, ACTL7B, PLIN2, CBFB, URI1, HEXA, SDC4
Column: mmc1.xls-WT_inter-no_HG_union_homer_anno-Nearest_Ensembl
Caption: and common genomic binding sites between WT and HGPS cell lines are provided in **Table 3**  Table 3WT-specific sites

Genes (1922): VPS53, MN1, GNAQ, RAPGEF6, STAT2, SREK1, FAAP20, SEC24A, SEMA5A, PPP1R8, ABCA1, UBALD1, ZNF800, SH3PXD2B, SGCB, MTFR2, GCG, SERPINA3, TLN2, NR2F2, VAMP3, CYB5R4, PDZD8, DRD2, BACH1, GRIP2, ATP23, MYO10, SGIP1, PICK1, TGFB1I1, TAF12, VPS8, MET, HGF, LRCH1, CCND1, RBL1, TRIM43B, ZCCHC24, DIS3L2, DCK, TK2, IBTK, RPL15, BCL7B, ADGRG6, LRTOMT, UGT8, CCSER2, AMFR, EN1, LYPD6, ZBTB18, CLEC14A, PTPN9, CRTAP, RPL23A, AGBL3, SASH1, ANTXR1, FUBP1, SIM1, PPP1R14B, RNF213, UBE2V1, NEK10, PLIN3, P2RY2, PPP4R3B, GIN1, ARHGAP27, PRSS3, CPEB4, TRAPPC13, PTPN21, LMTK2, SLC38A2, TMEM14B, SNX18, PDE6D, PPFIBP1, ACSM6, SCAMP2, ADAR, CDC27, CCBE1, CALD1, DRAM1, ASTE1, CSRP1, AZI2, KLF10, POLA2, AMOTL2, CHN1, AKAP6, JADE2, SEMA6D, EVA1A, NDFIP1, METTL15, FAM3C, ARHGEF18, SLC7A14, TSPYL5, HGSNAT, APTX, MMP8, THAP2, CACNA1A, CAMK1G, NR3C1, SLC7A7, TSG101, TMEM18, ELAC2, JAK2, ISCU, FGFRL1, ABCC2, USP4, TFAP2C, WDR26, PADI2, KIAA1755, RC3H1, NCKAP1, PXN, KLF4, HK2, LEO1, ABCF2, ATG5, PTHLH, TET2, ANK1, GPR68, ADCY7, SCG5, NAV3, SLC35A3, RBM15, VPS13C, NTNG1, CAV1, BCL2L1, ECI2, MRPL42, MME, CSNK1G3, TBCA, ITGAE, CARHSP1, LRRC8A, ZNF16, HIF1A, EEF1E1, ATP5PO, SPHK2, BLTP3B, CDH4, SNX24, DNAJB12, SLC36A4, MAFF, ANGPTL3, F2RL1, PSAT1, OR11H12, TRIO, HSPB8, TXNDC12, CYP51A1, DPYSL2, ASB7, COL1A1, PIK3C2G, MEIS1, AP2A1, TPCN1, COL8A1, CUL2, SPCS2, ADAMTSL1, DHX33, MICU1, MSH6, ENO1, WSB2, PIK3CB, DNMT1, ASPM, WBP11, MCTP1, GDAP2, ANKMY2, ADPGK, MYOF, STAT1, COMMD8, PEX14, RPL39, MASP1, ARX, MALT1, THY1, PEX3, BASP1, RMI2, DENND2A, PRKAG2, TNFRSF6B, SCARB2, SMOX, SKIC3, ARPC2, RAB12, SMURF1, PDZRN3, KCNS1, BEST3, EEIG1, IGFL4, ERCC2, NUP153, MBLAC2, NUDT4B, PPP2CA, ABCD4, FNTB, LMNA, EHF, CAPZB, CFAP161, CIITA, IL15, EFCAB6, WNT2B, ZNF438, LATS2, SEMA3D, FAM3D, COL4A1, HHIPL2, PCCA, TXK, KLHL24, ING3, ARL4C, PRKCA, PRNP, ITGA5, KLF7, NCOA6, CPM, ZNF284, GFPT2, TFCP2L1, ABTB3, H4C8, TET3, SERPINB13, GREM2, KLHL29, MICAL2, SENP8, NLK, KPTN, IFNGR1, GPBAR1, SND1, ACP7, KIF27, TBC1D5, HEXA, NREP, CASC3, EVC2, NBPF1, ADCK2, DOCK5, GPR135, HAAO, NFATC4, FOXL1, OSMR, MATN2, HNRNPLL, TRAK1, C1orf116, TRERF1, CEBPZ, SSBP3, PRCD, RASGRP1, CAMSAP2, SLC46A3, G0S2, SMARCD1, NUP58, ITGA3, WDR27, TOP3B, KIF18B, GSG1, RAD54L, HDGF, PDE1C, NFIX, THAP10, CUTA, AKAP13, MRPL45, ATP2B4, TCF4, LMNB1, NMBR, PRDM2, DCTN1, FBLN7, STMP1, SERPINB11, ZNF354C, PXDC1, DHPS, PLPP4, SART3, RAI14, THBS2, SMC3, R3HCC1, SH2D4A, FAXC, FER1L6, TNIK, EXT1, FBXL14, MTNR1A, RARS1, POGLUT3, SAR1A, NGF, ANKRD28, PROKR2, TNFRSF19, ISG20, ZNF83, COL4A2, PDLIM7, STARD13, SPRY2, ATXN1, PTEN, RFX8, FOSB, ACBD6, DNAJB7, ASH2L, RALY, ID3, ECE1, SLIT2, KCMF1, ME3, PHLPP2, RBM3, MXRA7, PLAT, CDK5RAP3, SRGAP2, USP49, PSMG3, MAGOHB, WWTR1, FLT1, ERRFI1, PTPRQ, ARHGAP11A, LACC1, DGKI, SLC30A5, SLC15A3, SRP9, BCOR, TMEM117, TXNDC17, TMEM167B, TRIM8, MND1, SHQ1, NMT1, TCAF1, SLC39A14, H4C11, ALCAM, NRDC, TAF1B, SOCS6, PCDH1, TMEM50B, MTBP, IER5, COX7A2L, TEX35, SPRYD7, HSPA4, CTSZ, CBR3, ANKRD55, EZR, RHOBTB1, RSBN1L, CRYZ, KLHL38, NKX2-4, MPPE1, TANC2, GIPC2, LCLAT1, USP24, PALM2AKAP2, KLC1, GALNT2, FCRLA, ZNF516, RAP2A, FBXO46, ARID1A, RHOF, GDNF, C1orf185, BCKDHB, MTREX, XYLT1, NUDT9, CYP26B1, TTC23L, GALNT4, FNDC3B, ZBTB21, ZC3HAV1L, ZDHHC2, SOWAHB, PCBP3, RAB21, UBL3, IL34, KICS2, AHCYL2, ZFP36L1, EID1, KDM2B, MSRB3, MGA, LARS1, ZNF668, PSEN1, CFAP126, SWAP70, OR1D5, SLC4A1AP, CASP7, RNF19B, GALK2, LTBP1, TNFSF9, LRMDA, SLC22A16, EFNA5, NAALADL2, BMPER, IWS1, BDH1, EIF2A, SFT2D2, DPH3, STK40, PPM1D, MED12L, DYNLT2, DCLK2, GSK3B, ZNF787, TBX15, PDCD6, ARSI, CBFB, NOTCH2, TEX44, GPR108, NSMCE4A, TMEM131, TUSC1, SNX33, CPLX4, RERE, NPEPPS, PCMTD1, PTTG1, CCDC146, CD302, CLINT1, COL12A1, SNU13, DUSP12, ITGB6, FARP1, TENM2, SLC35D4, FER, RPL37A, XPO6, NANP, NFE2L1, CEP63, SPRED2, KIF20B, KCNMA1, CORO1C, ASPHD2, ESRP2, ZNF77, DRC4, FYB1, SUPT7L, RAPH1, SOX12, S100A6, SMIM24, DNAJC2, ZNF703, SLC38A10, RBM5, DPYSL3, ETS1, CNEP1R1, MRPL46, CHRNA1, MTDH, LTBP2, ADAMTS12, MOSMO, QKI, PSG6, MAP4K4, STK17A, MAN1C1, ATXN7L1, TMEM232, NAA50, ZBTB43, ZFPM2, NECTIN1, CD59, RBMS3, IRF2BPL, GLS, RLF, SNRPN, DDAH2, ADA, KIRREL3, DAOA, C9orf50, HSPG2, NR1D1, HMGA2, TXN2, CSPP1, PSG7, SMCHD1, MLLT11, ALS2CL, BIRC6, OSR1, PIGK, MMP2, LMBRD1, BEND6, FTSJ1, SSPN, CHST15, SH3RF1, CCIN, SLTM, GLIS3, APOL6, GPR137, PHF3, PTK2, BCL9L, RCAN1, MRPL40, CD109, UBE2V2, C6orf132, TES, MPG, GOLGA6A, KITLG, DUSP5, FBXL7, PTPA, ATOSA, KCNK2, GPR17, ARHGEF2, CLIP4, RABGAP1L, PCIF1, S100A11, LRRN3, ORMDL2, LIMD1, SLAIN2, THSD1, COLEC10, UBP1, FZR1, PTP4A1, PPP2CB, PABIR1, IREB2, CREB1, PILRB, SPG21, MYC, ARL11, TNPO3, REEP5, GPR156, RHOC, RPS3A, PGRMC2, WAC, RPTOR, C16orf86, COL1A2, MAPK13, CCT8, SLC22A13, INSYN2B, TENT5A, TLE4, HPCAL1, KANK1, COA3, ECPAS, GSE1, POT1, SLC25A35, CCDC152, CENPO, MTCL1, TMEFF2, ZNF366, MYH9, IRX3, PAMR1, FBXO34, TMTC3, ZNF699, PBX3, LAMB2, CLDN12, ZNF654, HSPA2, PJA2, RTP3, ZBTB25, CHMP4A, SMUG1, SPP2, TAF2, PYM1, TTC1, TMEM135, MAP3K20, TUT7, BRAT1, CSGALNACT2, DHRS12, KLHDC1, STK17B, UCP2, PTDSS1, IPO8, UEVLD, YARS2, MARCKS, DAAM1, CYSLTR2, C16orf95, CHSY1, ITGBL1, CELSR1, PRP4K, COL18A1, RPUSD4, ID1, LYST, MYNN, SPIRE1, PIK3R1, ATN1, TBC1D2, COL13A1, CCDC85A, SLC38A6, ARHGAP35, HGH1, FANK1, H2AJ, SH3BGRL3, SDCBP, ZSCAN23, DENND3, FIG4, CROCC, ZDHHC7, TP53BP2, FERMT2, TACC2, FCHSD2, NLN, PALLD, HIGD2A, ISLR, TFG, SARAF, PKDCC, GRHL2, FSTL1, MAPK8, NUP85, GLG1, PTGES, LPP, DKK3, MTSS2, BANP, PUM3, PRPS1, DPP4, SRGN, GARRE1, RUMY1, TRIM48, DIP2A, ABHD12B, WDR6, NT5C2, HIVEP1, TBC1D2B, TARBP1, NFU1, PRKAB2, NR2C1, EARS2, SLC25A28, PLK2, SOCS3, ZNF502, PEBP1, RCC1L, GPATCH8, SKA2, NR1H3, NUFIP1, SH3TC2, PPP1R12B, RBM20, ELF2, HS1BP3, CCN6, CAVIN2, MTMR11, GPR26, ZNF786, JUNB, ZAR1, CCL20, LAMC2, PELO, AKT3, ABCD3, SVIL, SLK, TENT4B, ROR2, PLXNA1, TRIM43, RPS6, PHIP, NIPSNAP3A, PRDM1, ZNF592, PABPN1, ASAP2, PIAS1, SLC16A5, INVS, EID3, ACSM4, PIK3C3, DYNC2H1, RPL10A, OSER1, NAV1, PRR16, H1-0, BECN1, RFLNA, GFPT1, SMG7, ARHGEF10L, RAD23B, CFDP1, DDX28, ADAMTS3, TNKS2, CUEDC1, SLC28A1, KIZ, PDCD6IP, MMP16, STPG2, MICU3, PLLP, SACK1C, DUSP14, KCNA4, VPS25, STEAP2, LETM2, LIPC, MDFIC, NALCN, CABLES1, PLEKHG4, UCHL3, PDE4DIP, ABCG2, GNB1L, SNX19, NID1, SP9, MSS51, NAV2, ZNF827, FBXO32, LBR, NF2, NUDCD1, NRP1, GBF1, SH3PXD2A, ZFHX4, TMEM53, TAF1L, FRMD8, SEC24C, RPL22L1, ERGIC1, VCL, MED15, DDX52, PRRC2C, DLC1, CDC123, TNRC6B, PAPPA, SNRPE, PHOSPHO2, JCAD, COP1, HJV, MRPL52, ZNF217, KCNIP3, CLSTN1, MED23, FLNB, ZNF839, MICOS10, BRI3, DMAC2L, KHDRBS2, NOP53, CASS4, SMYD3, GTF3C5, SBF2, MTPAP, AKIRIN2, ESM1, TXNDC2, LEPROTL1, AHCTF1, ARHGEF37, WDR5B, LOXL1, LUM, HECTD2, ABL1, KRR1, ANKRD12, PODXL, RPL14, ARID5B, PRSS12, HDAC1, PTPRB, RUSF1, NOTCH4, WNT5A, TM4SF18, TRNT1, HOXC8, SMG6, MUSK, CXXC5, ARK2N, DEPDC7, LOXL2, AMIGO2, PTGR2, PABPC1, ADAMTS15, EBF1, UBE2U, ZSWIM6, KANSL1, VAMP5, RPS23, COA1, GEN1, LSM1, CACNA2D4, GSDMC, WDHD1, CTHRC1, SPATS2L, KIAA1586, CRISPLD2, C1D, FAM169A, POU3F2, STX5, IL20RB, FOXI1, GUSB, JARID2, LCOR, RRAS2, ZNF391, AFAP1, TRIOBP, NLRP1, IPCEF1, PLXNA2, ABLIM3, LTBP4, TNRC18, ACTBL2, FRA10AC1, UACA, PGM2, PPP6R1, IGFBP3, DST, ZDHHC1, PDE4B, OPN3, EYA4, FZD6, CD248, YLPM1, TM4SF4, PLEKHA2, TPM2, SYNM, ZFAND5, TMEM126A, TRAM2, TMPRSS5, CRTC3, SLA, KRT8, CWC22, RAD18, TICAM2, SFXN3, ANKRD46, TMEM217, UBE2E1, OXTR, IPPK, DUSP10, TGIF1, MYOM3, LIAT1, PTP4A2, RAB1A, PI4KB, CDK6, LRR1, SENP2, TBX18, ANKRD30A, COL6A2, PPP4R1, ADAM12, WWC1, KLHL42, CAVIN1, ENOX1, ZNF143, TOR1AIP1, SHB, PLCD3, EDEM3, PSMD6, SERTAD2, ZMYND11, AIG1, FMN2, RPL19, CHRD, ADCYAP1, SLC4A4, CAVIN3, SIPA1L1, TAF11, H3C12, ZNF85, ACTA2, USP15, PPP1R3G, ZNF337, BTBD19, F13B, SAMD9L, ITPRID2, EFR3B, DOK1, MEPCE, SSH1, ATG14, MYLK, H6PD, BRIP1, PTGER4, GALC, C12orf75, AEN, HCAR2, PLB1, ROCK1, GET4, UBE2T, FEZ2, FAM156B, HTR1B, LY75-CD302, CCDC34, TOMM20, DPF3, ZNF425, GJD4, RAD51B, YBX3, PLPP3, APOA1, TIGD1, CEMIP, CNST, NTAQ1, RWDD4, QTGAL, MED13L, TAB2, SEC13, FKTN, STK10, ANKH, ABTB1, NKAIN1, STAMBPL1, FGFR1, FOXP1, CDRT4, RGS9, GADD45A, ZNF273, PSTPIP1, ITGB1, RUNX1, OR4F16, CYP46A1, EXOSC7, PELP1, DAGLB, FAM222B, KRTAP9-9, AREG, CCT7, ANXA11, ERI2, SMAD7, ABI3BP, ZNF669, POLDIP2, RUNX2, AK5, NSMCE2, FGF18, PYROXD1, TRPC4, HECW2, DLG1, GRAMD2B, SPTLC2, CDC42, ARHGEF28, ORC4, HAUS6, SYNC, TAX1BP1, STAT5A, BNC2, TIPARP, YTHDC2, CDKN2AIP, CAMK2B, TXNL1, ATOSB, ADNP2, HSPA5, FKBP9, NUBPL, TMEM200B, EFEMP1, C1GALT1, LHFPL2, CHFR, PLIN2, MNT, TM9SF3, CMSS1, STK35, LRRFIP1, PPIAL4D, CCDC80, HIC1, PTK7, DISP1, DMAC1, VASN, FOXL2, PLGRKT, BZW1, SLC23A1, FBXL18, HAS1, TUBB6, COA7, BUB1B, C14orf132, DEPP1, PMS2, CHD6, MAZ, ZNF8, PCSK1, NCKAP5, TMEM178B, LYRM1, NUP35, MTMR2, PREPL, ABHD2, DNAJC15, DYNC1I2, BCAT1, FSD1L, COL6A1, DDX1, NUAK1, PSG5, RACGAP1, QSOX1, XPO1, KDR, CACNB3, RTN4, PPP1R17, CDC23, EBPL, FOS, ABCB8, RGS3, NIPBL, CD276, PISD, SHC4, ABHD5, DHX16, PICALM, UBE2J2, ETV5, HMHB1, CA12, SLC60A2, UBTD1, KCTD16, CYP26C1, BIRC3, PPP2R1B, CTLA4, NADK, TM4SF1, ZNF790, DONSON, MRPL53, NGDN, ANKS1B, COX4I1, WASF2, DXO, PPARD, HEPACAM2, COL6A3, CAPRIN1, USP25, PRR5, CTNNA1, TEAD1, IFNE, DPH5, HAS2, PPP2R2D, KRTAP1-5, FTO, STPG4, YWHAZ, ZMIZ1, ARHGAP18, MBOAT2, TMEM44, VWA5A, SULF1, SLC1A2, PLA2G12B, TOP2A, CALHM3, PSMD1, MOSPD2, CLN8, AVPI1, BMP7, NTF3, PSG8, NCOR1, AHI1, FLNC, AADACL3, DPYD, PSG4, ITGA2, EML4, SCHIP1, STAM, ZBTB35, RIN3, RGS4, UAP1, PRLR, DNAAF10, UBA5, ASAP1, GRIN2A, CTBS, DCAF13, SRF, PPP1R9B, PHTF2, ELP2, HDAC9, ICA1L, TBC1D1, RIN2, DSTYK, OR4A47, TSPAN3, ELOVL1, PPP1R2, OSTC, HERPUD1, IKBKE, PGS1, ACKR3, FBXO11, CPAP, PCM1, CWC27, FBRS, SUPV3L1, GALNT10, MYO9B, ENTPD7, RIMS1, DAB2, MTUS2, ZDHHC6, PDP1, SP7, DLGAP1, IL26, MAN2A1, FPR1, TNFSF4, ICE1, MGLL, TBL1X, MLPH, LEAP2, SEMA3C, POMK, PCDHGC5, BHLHE40, RICTOR, C1QTNF7, TOP2B, IL6, OR4C46, RCBTB2, CDYL, FNDC7, EMSY, NRG1, SDC4, FAM177A1, HACD2, CDC42EP3, COL16A1, NUMB, CDC42EP4, NDUFV2, MRPL58, SQOR, S100A10, TFEB, BCAR1, LGALS1, MKX, SAMD8, SMAD3, CD44, TXNL4B, TRIM38, JTB, LMCD1, KIF26B, KAT6A, ANKRD2, MECOM, WBP1L, B3GAT3, TDG, ZSWIM1, URI1, SENP1, ITPKC, NFKBIL1, YAP1, PGD, MTFR1L, FRMD4A, FAR1, SPSB2, SF3B4, PRELID3B, PHKB, SNX29, SRSF3, TEK, SMNDC1, LRIG3, HMGB1, EEF1A1, SH2B3, AKAP12, MAPK6, DEDD, RPGRIP1L, PLPP5, INHBA, RNF19A, DOCK10, FRMPD4, KIT, TTC8, TSPAN15, CCNH, ZFHX3, RUNX1T1, CLMP, ABL2, MISO1, MED4, EFHC1, OGFRL1, SLC44A3, RASL11B, WDR75, SATB2, LPAR1, STEAP1, HEG1, DDX47, RPL4, FOXQ1, PHF20, EPG5, ST3GAL1, GNAI2, TOP1, STXBP3, COL5A1, FOXD4L5, PARVA, ITPKB, DCAF11, KCTD18, DHX9, UBTD2, SHOC2, OMG, SLC38A4, MEDAG, GLI2, CALHM6, TNS4, SYNJ2, CLDN23, HS6ST1, PFN2, LPCAT2, BBC3, SNX11, KCTD4, PTX3, PITPNB, BATF3, COG8, RPS6KA2, MRPL24, ADCY9, ARID1B, CLDN24, TMEM216, PRPF18, CDC50B, NAPG, HSD3B7, LRRFIP2, ODF1, WDSUB1, PTPRJ, ARHGAP21, PPP1R9A, ACSL3, MAPKAP1, BTBD9, NR5A1, FEM1C, TTC7A, CDKN2D, ENPP2, ETV4, COPRS, ZBED11, HLA-DQB1, TMEM92, RNF113B, SSBP4, KATNB1, FSCN1, CARMIL1, PIMREG, PBX2, PDE5A, CDKAL1, FAT3, GCNT1, GRK5, TWSG1, VSIR, HERPUD2, NEK4, HDAC5, ATP1B1, GK5, RASGRP3, S100G, CALML3, CACNA1C, BIN1, ELL2, EBF3, GTF2E1, CNOT1, DDRGK1, NUP160, ASB1, VANGL1, ID4, NFKBIA, SESN1, DDR2, TSFM, DDHD1, KLF13, GBE1, METRNL, SCP2, MRPL21, ACP6, TEP1, TGFBR1, PLXND1, EAF1, KIFC3, ATP5F1A, NAB1, SLC12A6, CCDC12, ARHGAP22, ZMAT1, RGS12, ARNT2, GREM1, NONO, CCT5, STARD5, LNPK, YWHAQ, CHPF2, GALNT15, TMEM45A, FAM20C, RAPGEF2, MOXD1, TPMT, CDC6, DDR1, CEP20, EIF4H, MTHFS, UBASH3B, DDX10, PTMA, EMP1, FGGY, ZNF789, ZBTB20, KAZN, HS3ST3A1, OGDH, VAMP2, BTBD3, CWF19L2, PDGFRA, PIK3C2A, RPLP1, CUBN, TMEM72, RPS27A, PDGFC, TCF7L2, PPIF, TRIM51G, RIF1, MACIR, DCAF17, IVNS1ABP, PPP1R12A, STON2, NSUN6, JUN, DOCK2, ZZZ3, GLUL, SLC7A1, NCOA1, QNG1, USP5, ZNF710, LDB2, CCDC77, MAB21L1, SLC39A10, KCNS2, TGFBR2, THAP6, IER5L, PKIB, SS18, IGF2BP3, NGFR, SAMD12, TXLNA, LMOD2, PSG11, ESS2, SH3BP4, NAB2, ADAMTS6, MGAT5, FAM76B, ELK3, NRIP1, TOX, TMC7, DENND5A, SNRPF, LTA, CPPED1, PTPN14, DCT, PAQR6, ZNF724, ZNF436, ATP6V0A4, AAGAB, PDE7B, MAP2K6, SLC25A51, G6PC3, RAP1GDS1, ZNF716, TMCO1, NOP58, KDM8, NEIL3, CSE1L, SIKE1, SCFD2, XXYLT1, HTRA4, ENPEP, RPL7L1, QTMAN, EGFR, LRRC34, NUP62, FGF2, RASA2, RALB, RHEX, NEK6, MIDEAS, PSMG1, NAA20, PHLPP1, HYCC1, STARD3NL, STRAP, MKRN1, MAP2, CRLF3, DROSHA, GRAMD1C, COQ8B, CHMP6, SLC25A25, CDK15, HNRNPA0, TARS2, HMGB2, SPHKAP, ATP5F1C, PIP4K2B, STAU2, NBEA, IL17RA, PTBP2, LRRC37A3, CRADD, TRMT61A, ZNF469, MLLT1, NCF2, DSE, ADK, CLXN, NF1, INO80, GPR45, TXNDC9, TYRO3, CYB5B, CALM2, UBXN8, POLE4, ARHGAP12, CREB3L1, HERC1, RNF152, PFN1, HMOX1, P4HTM, CUTC, ITGB5, FAM193B, ZNF3, EIF4E, TSPYL4, LRATD1, SLC1A7, KRTAP4-2, SMAD6, NDUFB4, KIF5B, ATF2, HECTD1, CPA5, NSMAF, TASOR, CYP1B1, KIFBP, GRN, ANKRD30BL, MACF1, ANKRD30B, PCNX4, CLPX, HAND2, SPECC1L, MTERF1, ETS2, BCAR3, ACVRL1, MIER1, SLC4A7, CRKL, SDCCAG8, COLEC12, EPAS1, NIF3L1, JRKL, PSD3, SNTG1, ACTL7B, SLC6A6, SHPRH, KCNC4, RGMB, ENOSF1, GPBP1, PACSIN2, RTP4, PDLIM5, EVA1B, ATL3, CENPN, PIGN, PDGFRB, MRTFA, DCLK1, BIN3, FBXW7, SYNCRIP, SLC25A46, TMEM209, TRAPPC10, JDP2, ADAMTS2, FAM184A, MTX3, PRKCE, NR6A1, ARPC3, CAV2, BCLAF1, KPNA1, KCNJ3, TDRD3, DDAH1, PCDHGB7, TEX10, SIRT1, CPQ, MCFD2, GATB, SUDS3, CCDC71, MYO1B, ANXA1, CDIN1, THRSP, SLC35F5, PUM2, UGCG, MREG, RAD54B, ADGRL2, RND3, GCLM, KIF18A, PPL, TMEM50A, NDUFB7, AHSG, LEPR, MELK, DTYMK, MKLN1, DCBLD1, SPIN4, IL7, HRK, SLC2A3, TSC22D2, EFCAB7, ROBO1, CDC42EP1, CD163L1, MRPL11, RTP1, MYSM1, CBLL1, ARHGAP29, RNF144B, LRRC8D, YIPF5, HNF1B, AP2M1, GRIK2, INTS6, VGLL4, TMOD3, UBAP2L, ASB13, RPTN, DOCK4, TMEM40, C11orf91, SPOCD1, PIK3R3, DUT, FLOT1, FAM50B, C8orf58, MYBBP1A, LEPROT, CRIM1, CCN2, SBK3, DGLUCY, GTPBP10, UBR2, UVRAG, ETV6, SCNN1A, ANKZF1, ZXDA, CCDC91, SLC8A1, DSN1, HYI, PLRG1, TMX3, ATP2A2, ITPR3, GSTO1, ACAD11, RAD50, OSBPL8, RNF216, ZP3, SOX9, UHRF2, LEKR1, BIVM-ERCC5, LLPH, PMVK, MPHOSPH6, KCTD7, NIPAL2, RPL26, TSTD3P, UBE2W, EPC2, COPS5, DNAJB6, CTPS1, NR2C2AP, ERCC4, NKX2-6, RAP1B, C12orf76, KLHDC10, H4C9, IRF1, NPAS1, TIMP3, ZCCHC8, FST, ZBTB45, TUBB, UTP23, ASXL1, NTSR1, KCTD1, LAMB3, TNIP1, UBR4, TOX2, DUS3L
Column: mmc1.xls-WT_inter-no_HG_union_homer_anno-Gene_Name
Caption: and common genomic binding sites between WT and HGPS cell lines are provided in **Table 3**  Table 3WT-specific sites

Paper: PMC4248721 (part 1 of 5)
